Source: Rummagene, which extracts columns of genes from supplementary tables. Genes are given as human symbols even where the study used another organism, and not in the table's order.

Genes (7): COXFA4L2, KRT18, NNMT, KRT8, CA9, PDK4, VEGFA
Column: Table2.CSV--Supplementary_table_2_Marker_genes_for_each_cell_type

Genes (6): IGLL5, VPREB3, BANK1, CD79B, CD79A, MS4A1
Column: Table2.CSV--Unnamed_1

Genes (6): GPR34, C1QA, C1QB, C1QC, CSF1R, MS4A4A
Column: Table2.CSV--Unnamed_2

Genes (8): S100A8, EREG, TKT, VCAN, FCN1, CSTA, THBS1, S100A9
Column: Table2.CSV--Unnamed_3

Genes (6): CD1C, PKIB, CLEC10A, COXFA4L3, PPA1, INSIG1
Column: Table2.CSV--Unnamed_4

Genes (6): GZMH, CD8A, GZMA, CD8B, CD3E, CD3D
Column: Table2.CSV--Unnamed_5

Genes (6): NKG7, KLRB1, KLRD1, GNLY, FGFBP2, PRF1
Column: Table2.CSV--Unnamed_6

Genes (13): EMCN, FKBP1A, RAMP3, RAMP2, EMP1, PLVAP, VWF, EGFL7, AQP1, ACKR1, TM4SF1, ECSCR, RNASE1
Column: Table2.CSV--Unnamed_9

Genes (5): CSPG4, MT1A, FRZB, PDGFRB, RGS5
Column: Table2.CSV--Unnamed_10

Genes (6): PDPN, COL1A1, ACTA2, TAGLN, FAP, COL1A2
Column: Table2.CSV--Unnamed_11

Paper: PMC11306021
